Gene lists read by software from the paper's tables and supplementary files (Rummagene). Names were converted to human gene symbols, whatever the organism studied; row order is not kept.

Genes (567): RBPJ, GBX1, POU3F1, ESRRA, NR1H3, OLIG3, NFAT5, BATF3, ZBTB49, ZIC4, PITX1, ALX4, MAFK, HEY2, ETV5, HMGN1, EOMES, RXRB, RUNX1, MEIS1, GTF2IRD1, SP1, EGR1, TP53, SMAD1, HOXC11, SP4, IRF2, NR3C1, ELF2, MYB, DEAF1, TFE3, ISX, IRX6, HOXD11, POU3F3, FOXK1, HSF4, FOXH1, BSX, HOXA13, BCL6, ETV1, VSX1, NKX2-5, PATZ1, NANOG, GATA2, FOS, TBX2, GATA1, FIGLA, GFI1, MYC, MAX, KLF15, ELK1, PITX3, ELF5, IKZF2, DLX6, EMX1, SIX6, ZNF75A, GZF1, GABPA, TBX21, GLIS3, PAX7, ONECUT3, E2F7, DUXA, BHLHA15, RHOXF1, RARG, ZBTB7C, FOXJ3, HOXA7, PGR, TEAD2, USF1, GSX1, CDX1, XBP1, TBP, ZKSCAN3, DRGX, MAFF, FOXI1, E2F6, POU3F4, ISL1, FOXO6, CEBPG, SRF, E2F1, SPDEF, TCF3, NEUROD2, AHR, BPTF, TCF7L1, ATF4, TLX2, KLF13, HSF1, PHOX2B, BHLHE23, MIXL1, PLAG1, RAX, POU5F1, EN1, GSX2, MLX, POU4F2, IRX2, TFEB, ELF4, RFX3, MEF2C, LHX6, LHX5, RFX5, VSX2, LHX9, HOXB6, HOXC13, TBX20, HOXA4, MEIS3, IRF4, HOXB9, ZNF524, ETS2, OLIG1, IRF6, NFATC2, GLIS1, MSX1, TBX4, PAX5, IKZF1, ETS1, CLOCK, SREBF1, TEAD4, JUN, ESR1, KLF14, RFX1, ONECUT2, ATF6, ZBTB7A, ZBTB18, TFCP2, CENPB, HESX1, NRL, CTCF, KLF12, IRF8, GATA3, TBX19, HOXC9, HOXA6, RFX2, FOXA2, CEBPD, PAX6, EGR2, ETV6, PAX9, CEBPA, ZIC3, HOMEZ, HES1, ZNF423, LEF1, SOX18, PRRX2, NFIX, MNT, FOXF2, TFCP2L1, FOXN1, NR2F6, NKX2-1, HEY1, EPAS1, NR2F2, NKX6-1, PPARA, NR2E1, OLIG2, FOXG1, NFIC, ETV7, LHX3, NKX2-2, HNF1B, YY2, ZBTB6, VDR, LMO2, MSC, JUND, HOXA9, HMGA2, MEF2D, EHF, RELA, NR2C2, POU2F2, MEOX1, ERF, E4F1, ZNF784, MTF1, ZNF713, FOXP1, DBP, SIX5, NR6A1, GATA4, HIC1, HSF2, MEIS2, BHLHE41, ALX1, ALX3, ELF1, HNF4A, SOX10, PBX3, TBX5, CPEB1, THRB, POU2F3, HOXA10, CEBPB, HOXC10, ETV3, SREBF2, ZNF691, REST, PRDM1, GLIS2, PRRX1, FOXO4, SIX2, MYF6, E2F3, ZBED1, NR2F1, ZNF8, TGIF1, TEAD3, HOXA5, HIC2, DLX1, SF1, HINFP, BARX1, PKNOX1, GRHL1, HSFY2, GCM1, HOXC4, IRF3, DLX3, FLII, LHX2, GATA5, POLR2B, NR1I2, MAZ, E2F2, TBX1, PAX2, HNF1A, EMX2, NFIA, GMEB2, BARHL1, EGR4, RAX2, NFE2, BHLHE22, HMX1, NKX2-8, GBX2, HOXA2, INSM1, STAT5B, HOXB2, ARID5B, TGIF2LX, RXRG, HOXB3, UBP1, ZBTB33, GTF2I, TEAD1, CDX2, PAX4, ARNT, HOXC5, SPIC, BHLHE40, ZFP42, HMX3, IRF5, ELF3, NFKB1, ZNF410, MYOG, POU4F1, LMX1B, NR2E3, ZIC2, LHX4, E2F8, TCF4, ZNF143, GABPB1, TP63, HOXD12, ZNF35, IRF1, WT1, CEBPE, FOXL1, TBX18, RXRA, RORB, ETV4, ONECUT1, ETV2, MESP1, CUX2, STAT5A, PAX8, MAF, ISL2, FOXO3, TP73, GLI3, PROX1, POU6F1, NEUROG2, SOX13, POU6F2, HLF, NKX3-2, FOXC2, ZSCAN4, EGR3, TFAP4, NR4A1, SATB1, PAX1, VENTX, TEF, SOX5, FOXP3, PAX3, FEV, SPI1, KLF16, REL, GATA6, ZNF589, FOXA1, TFAP2A, DPRX, NFE2L2, SMAD3, NFATC4, ZNF350, GSC2, NKX3-1, ERG, ZNF354C, NFIL3, CREB3L1, ID4, TFEC, ATF1, SIX1, SOX8, EVX2, ZBTB12, HOXC8, JDP2, JUNB, ZNF263, POU4F3, ESR2, SIX3, ZEB1, NOTO, RARB, NFKB2, FOXD1, STAT6, NKX2-3, MEOX2, IRX4, HBP1, DLX5, MLXIPL, HOXD8, NR4A2, ESRRG, POU3F2, ARX, SHOX, YY1, PBX1, GCM2, HOXC12, TBR1, DLX4, BCL6B, MSX2, GLI1, AR, HOXA3, STAT4, ZSCAN16, TBXT, BACH1, BARHL2, POU1F1, DMRT1, MEF2B, VAX1, ZBTB7B, SCRT2, DMRT3, TGIF2, STAT1, ZNF711, GSC, ZBTB16, SOX14, MZF1, LMX1A, TAL1, BARX2, BRCA1, ELK4, MGA, MAFB, SP2, FLI1, POU5F1B, CUX1, E2F4, ELK3, SOX15, HMGA1, HOXB13, PLAGL1, SCRT1, PRDM4, FOXD3, HMBOX1, SP8, DLX2, ZNF217, HOXD3, EVX1, RUNX2, SOX21, FOXB1, SPIB, FOXD2, HOXB5, NHLH1, RORA, PITX2, SOX2, FOXO1, MYBL1, RARA, NFYA, BATF, TBX15, PDX1, NEUROD1, IRF9, POU2F1, GLI2, TCF7L2, ATF2, SOX4, TCF12, LBX2, UNCX, MEF2A, ATF5, HOXA1, SHOX2, SP3, FOXJ2, NR0B1, IRF7, TBX22, MNX1, DMRT2, PKNOX2, TFAP2C, SIX4, SOX9, MYBL2, HIF1A, OTX2, NFATC1, ZNF282, OSER1, RUNX3, ZNF333, SRY, ZNF232, HMX2, AIRE, HOXD13, ZNF740, NR1H4, BACH2, SMAD4, SOX7, THRA, NR3C2, VAX2, PPARG, CREB3, RFX4, MAFG, TFAP2B, NFIB, OTX1, BCL11A, NKX6-2, PHOX2A, FOSL1, CDC5L, ZNF219, RREB1, ESX1, SNAI2, DMBX1, ATF3, EN2, ARID3A, MAFA, ATF7, HES7, ZIC1, ZNF628, PROP1, HES5, FOXC1, IRX5
Column: pone.0319489.s003.xlsx-Extended_Table_S1A-Extended_Table_S1_LISA_analyses_of_differentially_expressed_genes

Genes (70): RUNX2, SPI1, NR6A1, ATRX, ESR1, CREB1, CTNNB1, SIX2, GTF2E2, NFIB, SUZ12, GTF2B, MEIS1, SOX2, FLI1, NELFB, ATF4, ERG, TBP, THRB, NR3C1, H2AZ1, TCF12, MTF2, POLR2B, SETDB1, GATA2, KDM6B, JARID2, NR4A1, SRC, TAF3, UTF1, NANOG, CTCF, STAT3, TCF4, SMAD3, REST, SMARCA4, NKX2-5, CBX7, SRF, PHC1, CEBPB, EZH2, NLRC5, DICER1, PHF19, CEBPA, NELFE, NEUROD2, GATA4, MYC, PPARG, MXI1, TDG, FOXA2, TET1, MYOD1, SIRT6, RXRA, FOXA1, MSX1, BRD4, KMT2B, STAT5B, RNF2, RFX3, SIX4
Column: pone.0319489.s004.xlsx-Extended_Table_S1B-Extended_Table_S2_LISA_analyses_of_differentially_expressed_genes

Paper: PMC12002525
